Paper: PMC5503585
Gene lists read by software from the paper's tables and supplementary files (Rummagene). Names were converted to human gene symbols, whatever the organism studied; row order is not kept.

Column: oncotarget-08-38950-s018.docx-0-Gene_or_chr_locus; oncotarget-08-38950-s015.docx-0-Gene_or_chr_locus
Caption: 37 SNPs were common variants (7.3–47.6%) with a small to large effect size (6.2–45.2%) (**Supplementary Table 19**)
Genes (18): APOA4, APOA5, BUD13, CFAP298, COL6A5, GCKR, IRAG1, LAIR2, LPL, MARCHF1, MTFR2, MUC17, OR4F6, PAFAH1B2, SIK3, SPATA31H1, TNC, ZPR1

Column: oncotarget-08-38950-s019.docx-0-Gene_or_chr_locus
Caption: 63 SNPs were common variants (5.0–47.6%) with a small to large effect size (3.3–18.7%) (**Supplementary Table 20**)
Genes (58): ABCA1, ACAD10, ACE, ADGRL3, ALDH2, ANKRD11, APOA5, APOE, ATXN2, BRAP, BTNL2, BUD13, CACNA1D, CAT, CD36, CETP, COL6A3, COL6A5, CXCL8, CYP4F12, CYP4F8, DCLRE1C, DENND1C, EHD3, HECTD4, HLA-B, IQCF1, KRR1, LAIR2, LILRB2, LIPC, LPGAT1, LPL, MARCHF1, MOB3C, MUC17, NAA25, NOS3, OAS3, OR4F6, OR52I1, PLCB2, PLCD1, PPP1R10, PRAMEF12, PTCH2, SKIC2, SLC9A3, STYK1, TCF19, TICRR, TMOD4, TNC, USP4, VPS33B, ZNF33B, ZNF77, ZPR1

Column: oncotarget-08-38950-s017.docx-0-Gene_or_chr_locus
Caption: [8, 17]—were previously shown to be related to the circulating LDL-cholesterol concentration or hyper–LDL-cholesterolemia (**Supplementary Table 18**)
Genes (27): ABCF1, ABO, APOB, APOC1, APOE, CCHCR1, CELSR2, CFAP298, HSPA1B, KIAA0319, LY6G6C, LY6G6F, MDC1, MOG, MSH5, MUC22, NEU1, NRM, PCSK9, PPP1R18, PRRC2A, PSRC1, RIPOR2, TNXB, VARS1, ZSCAN26, ZSCAN31

Column: oncotarget-08-38950-s016.docx-0-Gene_or_chr_locus
Caption: CD36 [25]—were previously shown to be related to the blood HDL-cholesterol level or hypo–HDL-cholesterolemia (**Supplementary Table 17**)
Genes (59): ABCA1, ACAD10, ACE, ADGRL3, ALDH2, ANKRD11, APOA5, APOE, ATXN2, BRAP, BTNL2, BUD13, CACNA1D, CAT, CD36, CETP, COL6A3, COL6A5, CXCL8, CYP4F12, CYP4F8, DCLRE1C, DENND1C, EHD3, HECTD4, HLA-B, IQCF1, KRR1, LAIR2, LILRB2, LIPC, LPGAT1, LPL, MARCHF1, MOB3C, MUC17, NAA25, NOS3, OAS3, OR4F6, OR52I1, PLCB2, PLCD1, PPP1R10, PRAMEF12, PTCH2, SKIC2, SLC9A3, STYK1, TCF19, TICRR, TMOD4, TNC, TRABD2B, USP4, VPS33B, ZNF33B, ZNF77, ZPR1

Column: oncotarget-08-38950-s020.docx-0-Gene_or_chr_locus; oncotarget-08-38950.nxml--Gene
Caption: 37 SNPs were common variants (6.6–27.9%) with a small to moderate effect size (2.8–9.2%) (**Supplementary Table 21**)
Genes (22): ABCF1, ABO, APOB, APOC1, APOE, CCHCR1, CELSR2, HSPA1B, KIAA0319, LY6G6C, LY6G6F, MSH5, MUC22, NEU1, PCSK9, PRRC2A, PSRC1, RIPOR2, TNXB, VARS1, ZSCAN26, ZSCAN31
